Paper: PMC8363643
Gene lists read by software from the paper's tables and supplementary files (Rummagene). Names were converted to human gene symbols, whatever the organism studied; row order is not kept.

Column: 41598_2021_Article_95969.nxml--Task_1
Caption: The top **2**  Results of gene selection for Task 1 and Task 2\documentclass[12pt]{minimal} \usepackage{amsmath} \usepackage{wasysym} \usepackage{amsfonts} \usepackage{amssymb} \usepackage{amsbsy} \usepackage{mathrsfs} \usepackage{upgreek} \setlength{\oddsidemargin}{-69pt} \begin{document}$$N=50$$\end{document}N=50PLA2G16DACH1CD1DSOWAHATBC1D8KIAA1217ITGB8CCDC142SLC16A7ZBTB46
Genes (9): SLC4A4, ACACB, CCL28, NCAM1, ADAMTS6, FAM107A, RGS1, CADPS, RAB3IP

Column: 41598_2021_Article_95969.nxml--Task_2
Genes (9): RAB3IP, NCAM1, RGS1, SLC4A4, ACACB, CADPS, ADAMTS6, FAM107A, LPCAT2

Column: 41598_2021_Article_95969.nxml--Unnamed_3; 41598_2021_Article_95969.nxml--Unnamed_4
Genes (10): TBC1D8, SOWAHA, KIAA1217, CD1D, SLC16A7, ITGB8, DACH1, CCDC142, PLAAT3, ZBTB46
